Source: Rummagene, which extracts columns of genes from supplementary tables. Genes are given as human symbols even where the study used another organism, and not in the table's order.

Genes (170): CHM, OTUB2, TXNIP, TMX3, KPNA3, RBM48, STAG1, ERCC4, RAB42, PLCE1, NT5DC1, VLDLR, AVPI1, DERL1, B3GNT5, TRAT1, HAPSTR1, SOCS5, TMEM260, CD69, NCOA4, FAM114A1, PRRC2C, FAM174A, LNPK, XPA, XRN1, ANKRD17, PIP4P1, CORO2A, ARAP2, HOXD13, THUMPD1, MARCHF3, PDHB, ARL6IP6, TMEM47, HERC4, SERTAD4, RWDD2A, ZBTB20, DUSP1, VASH1, SETD9, RASSF4, FKBP14, POLR3F, PRELID3B, ZFP30, EIF1AX, NR1D2, EAF1, SMAD5, RASSF2, GOLIM4, RBM7, COLEC11, ARID5B, XPR1, SRP72, GLRX5, ENTREP1, KRT19, ZNF318, TTL, XDH, ZMIZ2, RMND1, RBM25, TBC1D14, SAMHD1, UBE4A, RHNO1, MINPP1, PNO1, ELK3, ACSL4, SLC16A13, LYN, OARD1, ELF2, WDR26, PARP12, MOSPD2, DENND5B, POLB, BNIP3L, RIC1, USP9X, ULK2, ADM2, IFIT1, IL6, PEX19, TMEM214, ATRN, HK2, GNG2, ARHGEF2, GDPD5, SPINT1, MRPL50, ANKMY2, RUNX2, RSBN1, PIP5K1A, FRYL, SGPP2, FAM185A, TPD52, ABCB10, MET, F3, BST1, PARP8, MFSD8, DNAJC6, TBCEL, MAP3K2, CLIC2, PSMD8, SLC25A46, FKTN, GTF2A1, RIOK1, ACIN1, CHIC2, UNC5CL, ARG2, SLC25A4, NOTCH2, CMTM6, DNM1L, EEF1A1, NABP1, PTPN4, SYNJ2BP, REEP5, SNX13, UBASH3B, SKP2, CBFA2T3, PSMA4, ATG4A, VPS29, MEGF9, REV1, TCP11L2, DCUN1D4, TAB2, TMEM107, ENDOD1, RBIS, DDX52, OTUD7B, PIP5K1B, MYO6, SH2B3, UNC13B, TMEM222, CTSO, LAMP2, BTRC, KLF3, FBXO42, SRSF2, DHRS9, SRP14, CCSAP, HMGB1
Column: ijbsv15p2051s3.xlsx-47271546952423-Unnamed_2
Caption: Table S2  Click here for additional data file

Paper: PMC6775298
